Source: Rummagene, which extracts columns of genes from supplementary tables. Genes are given as human symbols even where the study used another organism, and not in the table's order.

Genes (104): ABCE1 BMS1 DDX47 DDX52 DHX16 DKC1 DNTTIP2 EBNA1BP2 ECM1 EFHD1 EMG1 ESF1 FAF1 FCF1 GAR1 GRWD1 GTPBP4 HAS1 HEATR1 HEATR3 IMP3 IMP4 KRI1 KRR1 MPHOSPH10 MRPL11 MRTO4 MTG1 NAF1 NAP1L3 NGDN NHP2 NIP7 NOB1 NOL6 NOP10 NOP14 NOP16 NOP2 NOP53 NOP56 NOP58 NOP9 NSA2 NSMCE3 PAK1IP1 PDCD11 PES1 PEX5 PNO1 POLR1A POLR1B POLR1C POLR1E POLR1F POLR1G POLR2E POLR2H POLR2L POLR3K PPAN PUS7 PWP2 RASL10B RBM28 RCL1 RIOK1 RIOK2 RPF1 RPH3AL RPLP0 RPS15 RPS2 RRP12 RRP15 RRP36 RRP9 RRS1 RSL1D1 RSL24D1 SBDS SDHD SLX9 SNU13 SOFU1 SURF6 TBL3 TSR1 TSR3 URB1 URB2 UTP11 UTP15 UTP18 UTP20 UTP23 UTP25 UTP3 UTP4 UTP6 WDR12 WDR36 WDR43 WDR46
Column: elife-43002-supp4.xlsx-Gene_Classes-Unnamed_16
Caption: change (diamide vs. untreated) for each transcript. Quantified RNA-seq data can be found in **Supplementary file 4**  Gene annotation lists and RNA-seq data used in Figures 1–3.Tab ‘Gene_Lists’ contains members of groups used for analysis. Subsequent tabs contain RNA abundance measurements determined by DESeq2 or RPKM calculations

Paper: PMC6453566
